Paper: PMC10250329
Gene lists read by software from the paper's tables and supplementary files (Rummagene). Names were converted to human gene symbols, whatever the organism studied; row order is not kept.

Column: 41467_2023_39104_MOESM1_ESM.pdf-2-endogenous_expression
Caption: basic reprogramming medium (DMEM + 10%FBS) which was gradually switched to hTSC medium1 (Fig. **1a**)  Supplementary Information
Genes (10): CSH1 TFAP2A KRT7 HLA-A PSG1 SDC1 TFAP2C ERVFRD-1 TP63 GATA2

Column: 41467_2023_39104_MOESM1_ESM.pdf-3-GCM1
Caption: basic reprogramming medium (DMEM + 10%FBS) which was gradually switched to hTSC medium1 (Fig. **1a**)  Supplementary Information
Genes (11): CDH1 HLA-G ZEB1 EPCAM CHSY1 ITGA1 THY1 KRT18 ITGA5 MMP2 OCLN
